Gene lists read by software from the paper's tables and supplementary files (Rummagene). Names were converted to human gene symbols, whatever the organism studied; row order is not kept.

Genes (14): APC, AXIN1, BRAF, DICER1, LPAR4, MET, PIK3CA, PTEN, RET, SMAD4, TERT, TP53, TSHR, VHL
Column: 12253_2019_772_MOESM1_ESM.docx-0-Gene
Caption: The average read number was **1**  (DOCX 19 kb)

Paper: PMC7109166
